Paper: PMC12554677
Source: Rummagene, which extracts columns of genes from supplementary tables. Genes are given as human symbols even where the study used another organism, and not in the table's order.

Column: Table1.xlsx-S1-DEGs-id
Genes (562): ABCA1, ABCB1, ABHD14A, ABHD5, ACSL1, ACTL6A, ADA, ADAM9, ADGRE2, ADGRE3, ADGRG3, ADIPOR1, ADM, ADRB2, AGPAT5, AHSA1, AIF1, ALDH2, ALOX5AP, ALPL, AMOTL2, AMPD2, ANXA3, AOAH, APEX1, APLP2, APOBEC3A, AQP9, ARG1, ARHGAP24, ARL5B, ARMC1, ARRB2, ARRDC4, ARV1, ASAH1, ASF1A, ASGR2, ATG3, ATG4C, ATIC, ATP6V0B, ATP8B4, B3GALT2, BACH2, BASP1, BBS2, BCL10, BCL2A1, BCL3, BCL6, BET1, BMX, BNIP3L, BST1, BTLA, BZW2, C5AR1, C9orf72, CAMP, CCL14, CCL20, CCL3, CCL4, CCL5, CCNL1, CCR2, CCR5, CCR6, CCRL2, CCT3, CD14, CD160, CD163, CD177, CD1D, CD2, CD300LF, CD302, CD33, CD36, CD3E, CD3G, CD40LG, CD55, CD83, CD8A, CD96, CDA, CDC25B, CDK4, CDKN1A, CDR2, CEACAM4, CEACAM8, CEBPB, CEBPD, CEMIP2, CETN3, CH25H, CHI3L1, CHUK, CISH, CLEC12A, CLEC1A, CLEC2D, CLEC4A, CLEC4D, CLEC4E, CLEC5A, CLEC7A, CMTM2, COLQ, COQ10A, COQ5, CORO1C, COX10, COXFA4L3, CPD, CPVL, CREB5, CREG1, CRIP1, CRISPLD2, CRTAM, CRYZ, CSF2RA, CSF2RB, CSF3R, CSTA, CTBS, CTSD, CTSS, CXCL1, CXCL16, CXCL2, CXCL3, CXCR6, CYBRD1, CYP1B1, CYP2E1, CYP4F3, CYRIA, DAPK1, DAPK2, DDIT3, DDX3Y, DEFA1, DENND1A, DENND2D, DENND3, DFFB, DGAT2, DMXL2, DOCK4, DOCK5, DRC2, DUSP1, DUSP4, DUSP6, DYRK4, DYSF, ECHDC3, EFEMP1, EGR1, EGR2, EGR3, EIF1AY, ELL2, ELOVL4, EMG1, ENTPD1, EOMES, EPAS1, EREG, ETF1, ETS2, FAM53C, FAM8A1, FBLN5, FCAR, FCER1G, FCGR1A, FCGR2A, FCGR3A, FCGR3B, FCGRT, FCMR, FCN1, FCRL3, FES, FFAR2, FGD4, FGL2, FGR, FN1, FOLR3, FOS, FOSB, FOSL2, FPR1, FRAT2, FTH1, FURIN, G0S2, GAB2, GABARAPL1, GADD45A, GADD45B, GAS7, GCA, GEMIN5, GFI1, GIMAP1, GIMAP4, GIMAP6, GIMAP7, GIMAP8, GJA1, GJB6, GK, GLO1, GLT1D1, GLUL, GMPS, GNA15, GPD1L, GPR160, GPR18, GPR84, GPX7, GRINA, GRN, GSPT2, GZMA, GZMK, H1-2, H2AC8, H2BC12, H2BC21, HAL, HCK, HIVEP1, HK3, HLA-DRB4, HMG20A, HOXB2, HP, HSPA6, HTRA1, ICAM1, ICAM2, IER2, IER3, IFNGR1, IFNGR2, IFRD1, IFT38, IGSF6, IL10RA, IL13RA1, IL1B, IL1R2, IL1RN, IL23R, IL32, IL7R, IRAK3, IRS2, ITGAM, ITGAX, ITLN1, JDP2, JUN, JUNB, KBTBD11, KBTBD3, KCNJ15, KCNJ2, KCTD12, KIF13A, KLF4, KLRB1, KLRF1, KLRG1, LAMP2, LAX1, LBH, LCN2, LEO1, LIF, LILRA2, LILRA3, LILRA5, LILRB2, LILRB3, LIN7A, LIPT1, LRG1, LRRK2, LTF, LY9, LY96, LYN, LYZ, MAFB, MAFF, MANSC1, MAP3K8, MARCKS, MARS2, MCEMP1, MEST, METRNL, MGAM, MGP, MINPP1, MLLT11, MME, MMP25, MMP9, MNDA, MPEG1, MPP1, MRFAP1L1, MRPL35, MRPL49, MRPS17, MRPS21, MRPS26, MRPS28, MS4A6A, MXD1, NCALD, NCF1, NCF2, NCF4, NCR3, NDUFA8, NDUFS5, NECAP1, NFAM1, NFIL3, NFKBIA, NFKBIZ, NIF3L1, NINJ1, NKG7, NMT2, NOG, NOSIP, NPL, NR4A2, NR4A3, NRBF2, NRGN, NTNG2, NUP42, OGFRL1, OGN, OLR1, ORM1, OSCAR, OSM, P2RX1, P2RY13, P2RY8, PADI2, PADI4, PAQR8, PDE4B, PDZD4, PDZD8, PECAM1, PELI1, PELI2, PEX11B, PFKFB3, PHACTR1, PILRA, PIM3, PLA2G7, PLAAT4, PLAC8, PLAU, PLAUR, PLEK, PLXDC2, PMAIP1, POLD2, POP5, PPIF, PPP1R15A, PRAM1, PRKCD, PROK2, PRPSAP2, PRRG4, PRSS35, PSMA5, PSMC5, PTAFR, PTGDR, PTGER2, PTGS2, PTPN4, PTPRCAP, PTPRE, PTX3, PYGL, QPCT, RAB20, RAB24, RAB31, RAB32, RAB5IF, RAD54B, RALB, RASGEF1B, RASGRP4, RBP7, REPS2, RGS1, RGS2, RHOG, RIT1, RLF, RNASE2, RNF103, RNF175, RPGR, RPH3A, RPL19, RPL35, RPL36, RPL8, RPS4Y1, RRAGD, S100A12, S100A8, S100A9, S100P, SAMD3, SAMSN1, SBK1, SCML1, SEC14L1, SECTM1, SERPINA1, SERPINB2, SERPINI1, SHQ1, SHTN1, SIGLEC5, SIPA1L2, SIRPB1, SKIL, SLAMF1, SLAMF6, SLAMF7, SLC11A1, SLC15A3, SLC22A15, SLC22A4, SLC24A4, SLC25A37, SLC26A8, SLC2A14, SLC2A3, SLC31A2, SLC49A4, SLC7A5, SLC7A7, SLPI, SMARCAD1, SMARCAL1, SMCHD1, SNN, SOD1, SP4, SPARCL1, SPI1, SRP68, SSR4, ST3GAL5, ST8SIA1, STAT3, STAT4, STEAP4, STK17B, STN1, STX11, SULF1, SULF2, SULT1B1, SYAP1, SYTL3, TAFA1, TARP, TBXAS1, TCN1, TDRD9, THBD, THBS1, THNSL1, THYN1, TIMP2, TIPARP, TIPE1, TKT, TLE3, TLR1, TLR2, TLR4, TLR8, TM6SF1, TMCC3, TMEM60, TNF, TNFAIP2, TNFAIP3, TNFAIP6, TNFRSF10C, TNFRSF17, TNFSF12-TNFSF13, TNFSF13, TP53BP2, TP53INP2, TP53RK, TRAT1, TREM1, TRIB1, TRIM68, TTC13, TTC16, TULP2, TYROBP, USP9Y, UTY, VAMP3, VNN1, VNN2, VSIG1, WDFY3, XPO6, ZBTB4, ZFP3, ZFP36, ZFY, ZNF185, ZNF2, ZNF202, ZNF232, ZNF30, ZNF329, ZNF382, ZNF420, ZNF512, ZNF544, ZNF559, ZNF615, ZNF623

Column: Table1.xlsx-S2-LRGs-RALY
Genes (1956): AAAS, AACS, AARS1, AARS2, ABCB6, ABCC5, ABCE1, ABCF1, ABCG8, ACAA2, ACACA, ACACB, ACAD10, ACAD9, ACADL, ACADM, ACADVL, ACAT1, ACAT2, ACIN1, ACO2, ACOT13, ACSF2, ACTB, ACTBL2, ACTC1, ACTG1, ACTN1, ACTN2, ACTN4, ACTR2, ADAM32, ADAMTS13, ADAR, ADISSP, ADK, ADNP, ADORA2B, ADPGK, AFF4, AGFG1, AGFG2, AGK, AGL, AGRN, AHCTF1, AHCYL1, AHNAK, AHNAK2, AHSA1, AIFM1, AK1, AK3, AK4, AKAP8L, AKR1A1, AKR1B1, AKR1B10, AKR1D1, ALB, ALDH1A1, ALDH2, ALDH4A1, ALDH6A1, ALDH7A1, ALDH9A1, ALDOA, ALDOB, ALDOC, ALG1, ALK, ALKBH3, ALYREF, AMPD1, AMPD2, AMPD3, ANG, ANGPT1, ANGPT2, ANGPTL4, ANKZF1, ANLN, ANP32E, ANXA1, ANXA2, ANXA5, ANXA6, AP1B1, APBB1IP, APEX1, APIP, APOA2, APOC2, ARCN1, ARF1, ARFGAP1, ARGLU1, ARHGAP5, ARHGDIA, ARHGEF16, ARID1A, ARID3A, ARID3B, ARL2, ARL3, ARL6IP4, ARMC1, ARPC1B, ARPC2, ARPC5, ARPIN, ARPP19, ARTN, ASPSCR1, ASS1, ATAD3A, ATF1, ATM, ATP1A1, ATP1A2, ATP2A2, ATP5F1A, ATP5F1B, ATP5F1C, ATP5F1D, ATP5F1E, ATP5IF1, ATP5MF, ATP5MK, ATP5PB, ATP5PD, ATP5PF, ATP5PO, ATPAF1, ATPAF2, ATRIP, ATRX, ATXN7, AURKA, AXIN1, B3GALNT2, B3GALT6, B3GAT1, B3GAT3, B3GNT3, B4GALT1, B4GALT2, B4GALT4, B4GALT7, B4GAT1, BAG1, BAG2, BBX, BCKDHA, BCL9L, BCLAF1, BCS1L, BIK, BIN1, BMS1, BOD1L1, BOLA2, BOLA3, BPGM, BPNT1, BPTF, BRCA1, BRD2, BRD3, BRD4, BRIX1, BRPF1, BTF3, BTF3L4, BUD13, BZW1, BZW2, C11orf98, C19orf33, C19orf53, C1QBP, C1orf198, C1orf52, C9orf78, CA5A, CACNA1H, CACYBP, CALD1, CALM1, CALML5, CALR, CAMKMT, CANX, CAP1, CAPN5, CAPZA1, CAPZA2, CAPZB, CARS2, CASP6, CAST, CAV3, CBFB, CBLIF, CBLL1, CBR1, CBX3, CBX5, CBX6, CCDC124, CCDC171, CCDC6, CCDC86, CCNA2, CCNB1, CCNE2, CCNT1, CCT2, CCT3, CCT4, CCT5, CCT6A, CCT7, CCT8, CD2BP2, CD44, CD46, CDA, CDAN1, CDC5L, CDC73, CDK1, CDK11B, CDK13, CDK5, CDK7, CDKN2AIP, CDV3, CDYL, CEACAM6, CEBPZ, CENPA, CENPV, CEP290, CFAP20, CFDP1, CFH, CFI, CFL1, CFL2, CGAS, CHAMP1, CHCHD10, CHD1, CHD3, CHD4, CHD8, CHD9, CHEK2, CHERP, CHMP4B, CHORDC1, CHPF, CHPF2, CHRAC1, CHST1, CHST12, CHST2, CHST4, CHST5, CHST6, CHTOP, CIAPIN1, CITED2, CKM, CKMT2, CLASRP, CLDN3, CLDN9, CLINT1, CLIP1, CLN5, CLN6, CLPB, CLTA, CLTC, CLTCL1, CLYBL, CMSS1, CMTR1, CNBP, CNDP2, CNMD, CNN2, CNN3, CNOT12, COA6, COA8, COG2, COG3, COG8, COIL, COL4A1, COL5A1, COPA, COPB2, COPS4, COPZ1, COQ2, COQ4, COQ8A, COQ9, CORO1C, COTL1, COX10, COX11, COX14, COX15, COX16, COX20, COX4I1, COX5A, COX5B, COX6A2, COX6B1, COX7A1, COX8A, COXFA4, CPLANE1, CPS1, CPSF1, CPSF2, CPT2, CRABP2, CRAT, CREB1, CREBBP, CRIP2, CRIPT, CRPPA, CRTC3, CRYAB, CS, CSDE1, CSRP1, CSRP2, CSRP3, CTBP2, CTCF, CTDSPL2, CTH, CTNND1, CTR9, CTSD, CTTN, CUL4B, CWC15, CWC27, CXCR4, CYB5A, CYC1, CYCS, CYP27A1, DAG1, DAP, DARS2, DCAF1, DCBLD1, DCN, DCPS, DCUN1D5, DDB2, DDIT4, DDX1, DDX17, DDX18, DDX21, DDX23, DDX24, DDX39A, DDX39B, DDX3X, DDX41, DDX42, DDX46, DDX47, DDX5, DDX50, DDX52, DDX59, DECR1, DEK, DEPDC1, DES, DFFA, DGUOK, DHFR, DHRS7, DHX15, DHX16, DHX36, DHX37, DHX38, DHX9, DIAPH1, DIDO1, DIS3, DKC1, DLAT, DLD, DLGAP4, DLST, DNAJA1, DNAJA2, DNAJC17, DNAJC19, DNAJC5, DNAJC8, DNM1L, DNMT1, DNTTIP1, DPF2, DPYSL2, DPYSL4, DR1, DRG2, DSC2, DSN1, DSTN, DTYMK, EAF1, EAPP, EARS2, EBNA1BP2, ECD, ECH1, ECHDC1, ECHS1, ECI1, ECI2, ECPAS, EDF1, EEF1A1, EEF1B2, EEF1D, EEF1G, EEF2, EEFSEC, EFHD2, EFNA3, EGFR, EGLN3, EHMT1, EHMT2, EIF2A, EIF2B3, EIF2S1, EIF2S2, EIF3D, EIF3E, EIF3G, EIF3J, EIF4A1, EIF4A3, EIF4B, EIF4G1, EIF4G2, EIF4G3, EIF4H, EIF5, EIF5A2, EIF5AL1, ELAC2, ELAVL1, ELF3, ELOA, EMB, EMD, EMG1, ENO1, ENO2, ENO3, ENO4, ENSA, EP300, EP400, EPRS1, ERCC3, ERCC5, ERCC6, ERF, ERO1A, ETF1, ETFA, ETFB, ETFDH, ETHE1, EXT1, EXT2, EZR, F2, FABP3, FABP4, FABP5, FAM162A, FAM227B, FAM50A, FANCD2, FARS2, FASN, FASTKD2, FBP1, FBP2, FBXL4, FDX2, FEN1, FGF23, FH, FIP1L1, FIS1, FKBP3, FKBP4, FKRP, FKTN, FLI1, FLNA, FLNB, FLNC, FLYWCH2, FNBP4, FOXJ3, FOXK2, FOXP3, FOXRED1, FRG1, FSCN1, FTH1, FTSJ3, FUBP1, FUS, FUT1, FUT8, G6PC1, G6PD, GAA, GABPA, GAL3ST1, GALE, GALK1, GALK2, GAPDH, GAPDHS, GATA1, GATA2, GATAD2A, GATAD2B, GATB, GATC, GATD1, GATD3, GCH1, GCK, GCKR, GCLC, GCLM, GCN1, GCSH, GEMIN5, GFAP, GFER, GFM1, GFM2, GFPT1, GFUS, GIGYF2, GIPC1, GIPC3, GK, GLCE, GLE1, GLO1, GLRX, GLRX5, GMFB, GMNN, GMPPA, GMPPB, GMPS, GNE, GNL3, GNPDA1, GNPDA2, GOLPH3L, GOT1, GOT2, GPATCH4, GPATCH8, GPC1, GPC3, GPC4, GPI, GPKOW, GPM6A, GPR37, GPR87, GPRC5A, GRN, GSE1, GSPT2, GTF2E1, GTF2E2, GTF2F1, GTF2I, GTF3C1, GTF3C4, GTPBP3, GUSB, GYS1, GYS2, H1-10, H1-2, H1-3, H1-4, H1-5, H2AC1, H2AC11, H2AC12, H2AC13, H2AC14, H2AC15, H2AC16, H2AC17, H2AC18, H2AC19, H2AC20, H2AC21, H2AC25, H2AC4, H2AC6, H2AC7, H2AC8, H2AJ, H2AX, H2AZ1, H2AZ2, H2BC1, H2BC10, H2BC11, H2BC12, H2BC12L, H2BC13, H2BC14, H2BC15, H2BC17, H2BC18, H2BC21, H2BC26, H2BC3, H2BC4, H2BC5, H2BC6, H2BC7, H2BC8, H2BC9, H3-3A, H3-3B, H3-4, H3-7, H3C1, H3C10, H3C11, H3C12, H3C13, H3C14, H3C15, H3C2, H3C3, H3C4, H3C6, H3C7, H3C8, H4C1, H4C11, H4C12, H4C13, H4C14, H4C15, H4C16, H4C2, H4C3, H4C4, H4C5, H4C6, H4C7, H4C8, H4C9, HACE1, HADH, HADHA, HADHB, HAGH, HAGHL, HAT1, HAUS8, HAX1, HBB, HCFC1, HDAC1, HDAC2, HDAC3, HDAC7, HDGF, HDGFL2, HDLBP, HEATR3, HELLS, HEXIM1, HIBCH, HINT1, HINT2, HK1, HK2, HK3, HKDC1, HLA-DRB1, HLCS, HLTF, HMBS, HMG20B, HMGA1, HMGB1, HMGB2, HMGB3, HMGCL, HMGCS2, HMGN1, HMGN2, HMGN3, HMGN4, HMMR, HMOX1, HNRNPA0, HNRNPA1, HNRNPA2B1, HNRNPAB, HNRNPC, HNRNPCL4, HNRNPD, HNRNPDL, HNRNPF, HNRNPH1, HNRNPH2, HNRNPK, HNRNPL, HNRNPLL, HNRNPM, HNRNPR, HNRNPU, HOMER1, HPDL, HS2ST1, HS6ST2, HSD17B10, HSDL2, HSP90AA1, HSP90AB1, HSP90B1, HSPA1A, HSPA2, HSPA4, HSPA4L, HSPA5, HSPA8, HSPA9, HSPD1, HSPE1, HSPH1, HTATSF1, HTRA2, HUWE1, IARS2, IBA57, ICAM1, IDH1, IDH2, IDH3A, IDH3B, IDUA, IER3, IFI16, IFT56, IGFBP3, IK, IKZF1, IL13RA1, IL6, ILF2, ILF3, ILKAP, IMMT, INIP, INPP5K, INPPL1, INTS12, INTS4, IPO8, IQGAP1, IQGAP2, IRAK1, IRF2, IRF2BP2, IRS2, ISCA1, ISCU, ISG20, ITGB2, IVD, IWS1, JAK2, JMJD1C, JPT1, JPT2, JUNB, KARS1, KAT2A, KAT5, KAT7, KBTBD2, KCNK1, KCNN4, KDELR3, KDM3B, KDM5C, KHDC4, KHDRBS1, KHSRP, KIAA1143, KIF20A, KIF23, KIF2A, KIF2C, KIF4A, KL, KLF1, KMT2A, KNL1, KPNA1, KPNA3, KPNA4, KPNA6, KRAS, KRR1, KRT1, KRT10, KRT18, KY, KYNU, LAP3, LARGE1, LARP1, LARS1, LARS2, LAS1L, LASP1, LCP1, LCT, LDB3, LDHA, LDHAL6A, LDHAL6B, LDHB, LDHC, LDHD, LEMD3, LETM1, LGALS1, LHPP, LHX9, LIAS, LIG1, LIG3, LIN28B, LIPA, LIPT1, LIPT2, LMNA, LMNB2, LMO1, LMO7, LONP1, LPIN1, LPP, LRIF1, LRP1, LRPPRC, LRRC59, LSP1, LUC7L, LUC7L2, LYRM4, LYRM7, LYST, MACROD1, MACROH2A1, MAGED2, MAGOH, MAGOHB, MAP2K4, MAP2K6, MAP4, MAPRE1, MARS1, MATR3, MB, MBD2, MBD3, MBD4, MBP, MCCC1, MCEE, MCM3, MCRIP2, MDC1, MDH1, MDH2, ME1, ME2, MECP2, MECR, MED1, MED24, MED27, MEF2D, MERTK, MET, METTL1, METTL3, METTL5, MFAP1, MGA, MGST3, MICOS13, MIDEAS, MIF, MINAR2, MIOX, MIPEP, MISP, MKI67, MLH1, MLIP, MLLT1, MLYCD, MNAT1, MNDA, MORC2, MORF4L1, MPC1, MPHOSPH6, MPHOSPH8, MPI, MPL, MPV17, MRE11, MRPL12, MRPL3, MRPL39, MRPL44, MRPS14, MRPS16, MRPS2, MRPS22, MRPS28, MRPS34, MRPS7, MRTO4, MSH2, MSH6, MSL1, MSN, MSRA, MT-ATP6, MT-ATP8, MT-CO1, MT-CO2, MT-CO3, MT-CYB, MT-ND1, MT-ND2, MT-ND3, MT-ND4, MT-ND5, MT-ND6, MTA1, MTA2, MTA3, MTFMT, MTHFD1, MTO1, MTREX, MTRFR, MVK, MXI1, MYBBP1A, MYBPC3, MYC, MYCN, MYG1, MYH13, MYH3, MYH4, MYH6, MYH7, MYH7B, MYH9, MYL2, MYL3, NAA50, NAB2, NACA, NADK2, NAMPT, NANP, NAP1L1, NAP1L4, NAPSA, NARS2, NASP, NAT10, NAXD, NAXE, NBN, NCAPG, NCAPH, NCBP1, NCDN, NCK1, NCK2, NCOA4, NCOR1, NCOR2, NDC1, NDC80, NDST3, NDUFA1, NDUFA10, NDUFA11, NDUFA12, NDUFA13, NDUFA2, NDUFA5, NDUFA6, NDUFA7, NDUFA8, NDUFA9, NDUFAB1, NDUFAF1, NDUFAF2, NDUFAF3, NDUFAF4, NDUFAF5, NDUFAF6, NDUFAF8, NDUFB10, NDUFB11, NDUFB3, NDUFB7, NDUFB8, NDUFB9, NDUFC2, NDUFS1, NDUFS2, NDUFS3, NDUFS4, NDUFS6, NDUFS7, NDUFS8, NDUFV1, NDUFV2, NDUFV3, NECAP1, NEDD8, NEFL, NELFA, NELFE, NFAT5, NFATC2IP, NFIA, NFIC, NFS1, NFU1, NFYA, NGLY1, NHEJ1, NHLRC2, NHP2, NIFK, NIPBL, NIPSNAP2, NKAP, NKTR, NME1, NMNAT1, NNT, NOC2L, NOC3L, NOL3, NOL7, NOLC1, NONO, NOP2, NOP56, NOP58, NOS1, NOS2, NOS3, NOSIP, NPM1, NR4A3, NR6A1, NRAS, NREP, NSD2, NSDHL, NSFL1C, NSRP1, NSUN2, NSUN3, NT5DC1, NT5E, NUB1, NUBPL, NUCKS1, NUCLEOLIN, NUDT21, NUDT5, NUFIP2, NUMA1, NUP107, NUP133, NUP153, NUP155, NUP160, NUP188, NUP205, NUP210, NUP214, NUP35, NUP37, NUP42, NUP43, NUP50, NUP54, NUP58, NUP62, NUP85, NUP88, NUP93, NUP98, NUS1, NVL, OBSCN, OCRL, OGA, OGDH, OGT, OLA1, OPA1, ORC2, ORC6, OSBP2, OXCT1, P4HA1, P4HA2, PABPC1, PABPC4, PABPN1, PACS1, PAF1, PAFAH1B1, PAGE1, PAH, PAICS, PAIP1, PAK1IP1, PAK2, PALLD, PALM2AKAP2, PAM, PAPOLA, PARK7, PARP1, PAX6, PAXIP1, PAXX, PBK, PC, PCBD1, PCBP1, PCBP2, PCBP3, PCCA, PCCB, PCK1, PCMT1, PCNP, PCSK9, PCYT1A, PDAP1, PDCD5, PDHA1, PDHB, PDHX, PDIA3, PDK3, PDLIM1, PDLIM5, PDLIM7, PDP1, PDS5A, PDS5B, PDSS1, PDSS2, PELP1, PES1, PET100, PET117, PEX2, PFDN5, PFKFB1, PFKFB2, PFKFB3, PFKFB4, PFKL, PFKM, PFKP, PFN1, PGAM1, PGAM2, PGK1, PGK2, PGLS, PGLYRP1, PGM2, PGM2L1, PGP, PHAX, PHC3, PHF10, PHF20L1, PHF23, PHF3, PHF6, PHIP, PHKA2, PHKB, PHKG2, PHOX2B, PHRF1, PIEZO1, PIGA, PIK3C3, PIK3CG, PIP4K2C, PITRM1, PKLR, PKM, PKN1, PKN2, PKP2, PLA2G4A, PLA2G6, PLEC, PLIN3, PLOD1, PLOD2, PLPBP, PLRG1, PLS3, PML, PMM2, PMPCA, PMPCB, PNKD, PNN, PNPLA2, PNPLA8, PNPO, PNPT1, POLA1, POLA2, POLD2, POLD3, POLDIP3, POLE4, POLG, POLG2, POLR1G, POLR3K, POLRMT, POM121, POM121C, POMGNT1, POMGNT2, POMK, POMT1, POMT2, PPCS, PPFIA4, PPHLN1, PPIA, PPIB, PPIF, PPIG, PPIL4, PPL, PPM1B, PPM1G, PPME1, PPP1CA, PPP1CB, PPP1CC, PPP1R12A, PPP1R13L, PPP1R14A, PPP1R14B, PPP1R2, PPP1R2B, PPP1R8, PPP2CA, PPP2CB, PPP2R1A, PPP2R1B, PPP2R2A, PPP2R5D, PPP4R3A, PPWD1, PQBP1, PRAM1, PRC1, PRCC, PRDM16, PRDX1, PRDX2, PRDX5, PRDX6, PREPL, PRKACA, PRKACB, PRKACG, PRKDC, PRKRIP1, PRORP, PRP4K, PRPF19, PRPF3, PRPF31, PRPF38A, PRPF38B, PRPF4, PRPF6, PRPF8, PRPS1, PRR12, PRRC2A, PRSS12, PSIP1, PSMA1, PSMA7, PSMA8, PSMC1, PSMC3, PSMC4, PSMD11, PSMD12, PSMD3, PSMD9, PSME2, PSME3IP1, PSPC1, PTBP1, PTBP3, PTMA, PTMS, PTPN2, PTS, PUF60, PUM3, PUS1, PWP2, PWWP2B, PYGB, PYGL, QDPR, QRICH1, QRSL1, QSER1, QSOX1, RAB1A, RACGAP1, RAD50, RAD51, RAE1, RAI1, RALYL, RAN, RANBP1, RANBP2, RARG, RARS1, RARS2, RB1, RBBP5, RBBP6, RBCK1, RBM10, RBM14, RBM15, RBM17, RBM22, RBM25, RBM26, RBM27, RBM28, RBM33, RBM39, RBM5, RBMX, RBMXL1, RCC2, RCOR1, RCOR3, RECQL, REXO2, RFC1, RFC4, RFX5, RGPD1, RGS10, RHAG, RHCE, RHD, RIMS1, RLF, RMI1, RMND1, RNASEH1, RNASEH2B, RNF113A, RNF40, RNMT, RNPS1, RPA1, RPE, RPL10A, RPL11, RPL12, RPL13, RPL13A, RPL14, RPL17, RPL18, RPL18A, RPL19, RPL22, RPL22L1, RPL23, RPL23A, RPL24, RPL26L1, RPL27, RPL27A, RPL28, RPL29, RPL3, RPL30, RPL31, RPL32, RPL34, RPL35, RPL35A, RPL37, RPL4, RPL5, RPL6, RPL7, RPL7A, RPL8, RPL9, RPLP2, RPP38, RPRD2, RPS10, RPS11, RPS12, RPS13, RPS14, RPS15, RPS15A, RPS16, RPS17, RPS19, RPS2, RPS20, RPS21, RPS23, RPS24, RPS25, RPS27A, RPS28, RPS29, RPS3, RPS3A, RPS4X, RPS5, RPS6, RPS6KA4, RPS7, RPS9, RPSA, RPUSD2, RRAGC, RRAGD, RRM2B, RRP15, RRP1B, RRP8, RRP9, RRS1, RSF1, RSL1D1, RSL24D1, RSRC2, RTF1, RTF2, RUBCNL, RUNX2, RUVBL2, RWDD4, RXYLT1, RYBP, RYR1, S100A10, S100A11, S100A4, S100A6, SAE1, SAFB, SAFB2, SAMD11, SAP130, SAP30, SAP30BP, SARNP, SARS2, SART1, SART3, SAT1, SATB1, SBDS, SCAF1, SCAF11, SCAMP3, SCN2A, SCO1, SCO2, SCYL1, SDC1, SDC2, SDC3, SDHA, SDHB, SDHC, SDHD, SEC13, SEC16A, SEC61B, SEH1L, SELENOH, SENP3, SEPTIN9, SERAC1, SERBP1, SERPINA1, SERPINH1, SET, SETD2, SETSIP, SF1, SF3A1, SF3A2, SF3A3, SF3B1, SF3B2, SFPQ, SFXN4, SH3GL1, SH3GL2, SH3GL3, SH3GLB2, SHMT2, SHOC2, SIL1, SIN3A, SIRT1, SIRT2, SIRT3, SLC13A3, SLC16A1, SLC16A3, SLC16A4, SLC16A7, SLC16A8, SLC19A1, SLC25A10, SLC25A11, SLC25A12, SLC25A13, SLC25A19, SLC25A26, SLC25A3, SLC25A4, SLC25A42, SLC25A5, SLC25A6, SLC27A4, SLC2A1, SLC31A1, SLC35A3, SLC37A4, SLC39A8, SLC3A1, SLC3A2, SLC4A1, SLC4A1AP, SLC4A4, SLC52A1, SLC5A12, SLC5A8, SLC7A7, SLK, SLTM, SLU7, SMARCA5, SMARCAD1, SMARCC1, SMARCC2, SMARCD1, SMC3, SMC5, SMCHD1, SMN1, SNF8, SNRNP40, SNRNP70, SNRPA, SNRPA1, SNRPB2, SNRPG, SNW1, SNX6, SNX9, SOCS5, SOD1, SOD2, SON, SOX9, SP100, SPAG4, SPAG7, SPART, SPDL1, SPEN, SPIN1, SPP1, SPR, SPTAN1, SQOR, SRBD1, SRD5A3, SREK1, SRP14, SRPRA, SRRM1, SRRM2, SRSF1, SRSF5, SRSF6, SRSF7, SRSF8, SS18, SSB, SSH3, SST, STAT1, STAT2, STAT4, STC1, STC2, STIM1, STIP1, STK11, STK38, STMN1, STMN2, STRBP, STXBP2, SUB1, SUCLA2, SUCLG1, SUCLG2, SUDS3, SUGP1, SUMO2, SUMO3, SUPT16H, SURF1, SYMPK, SYNJ1, TACC2, TADA3, TAF15, TAFAZZIN, TAGLN, TAGLN2, TALDO1, TANGO2, TARDBP, TARS2, TBCA, TBL1XR1, TCF20, TCF3, TCHH, TCIRG1, TCOF1, TDP1, TEAD1, TEFM, TERF2, TES, TET2, TFAP2A, TFEB, TFF3, TFIP11, TGFA, TGFBI, TH, THOC2, THRAP3, THUMPD1, THYN1, TIMELESS, TIMM22, TIMM50, TIMMDC1, TK2, TKFC, TKT, TKTL1, TLE3, TLK2, TLN1, TLR4, TMA7, TMEM126B, TMEM156, TMEM214, TMEM70, TMOD3, TMPO, TMSB4X, TNNI3, TNNT2, TOM1L1, TOMM7, TOP1, TOP2A, TOP2B, TOX4, TP53, TP53BP1, TPBG, TPD52, TPD52L1, TPD52L2, TPH1, TPI1, TPK1, TPM1, TPM3, TPM4, TPP1, TPR, TPST1, TPX2, TRA2A, TRAP1, TRAPPC12, TRAPPC5, TRERF1, TRIM28, TRIM29, TRIM33, TRIM47, TRIR, TRMT10C, TRMT5, TRMT6, TRMU, TRNT1, TSFM, TSN, TSR1, TSR2, TSSC4, TTC33, TTN, TUB, TUFM, TWNK, TXN, TXN2, TXNDC9, TXNRD1, TYMP, U2AF2, U2SURP, UBA1, UBA5, UBA52, UBE2E1, UBE2E2, UBE2E3, UBE2M, UBE2N, UBE2T, UBR4, UBTF, UCHL1, UGP2, UIMC1, ULK1, UNC119B, UNC45A, UPB1, UPF1, UQCC2, UQCC3, UQCRB, UQCRC2, UQCRFS1, UQCRH, UQCRQ, USB1, USP1, USP13, USP18, USP22, USP24, USP3, USP7, UTP20, UTP3, VARS1, VARS2, VCAN, VCL, VCP, VDAC1, VDAC2, VDAC3, VEGFA, VIM, VLDLR, VPS13A, VPS33B, VPS72, VWA5A, WAC, WAPL, WARS2, WAS, WBP11, WDHD1, WDR12, WDR33, WDR4, WDR41, WDR43, WDR44, WDR45B, WDR70, WDR77, WIZ, WRNIP1, XAB2, XK, XPC, XPO5, XRCC1, XRCC4, XRCC5, XRCC6, XYLT2, YAP1, YARS1, YARS2, YBX1, YBX3, YLPM1, YME1L1, YTHDC1, YTHDF1, YTHDF2, YWHAB, YWHAE, YWHAG, YWHAQ, YWHAZ, YY1, ZBTB1, ZBTB21, ZBTB7A, ZBTB7B, ZC3H11A, ZC3H11B, ZC3H14, ZC3H18, ZC3H4, ZC3H8, ZC3HAV1, ZCCHC8, ZCRB1, ZFAND6, ZFC3H1, ZFP91, ZFR, ZHX1, ZMAT2, ZMYM3, ZMYM4, ZMYND8, ZNF148, ZNF207, ZNF280C, ZNF292, ZNF326, ZNF532, ZNF592, ZNF638, ZNF706, ZNFX1, ZRANB2, ZYX

Column: Table1.xlsx-S3-Lactylation_diffGenes-id
Genes (56): AHSA1, ALDH2, AMPD2, APEX1, ARMC1, BZW2, CCT3, CDA, CORO1C, COX10, CTSD, EMG1, ETF1, FTH1, GEMIN5, GK, GLO1, GMPS, GRN, GSPT2, H1-2, H2BC12, H2BC21, HK3, ICAM1, IER3, IL13RA1, IRS2, JUNB, LIPT1, MNDA, MRPS28, NDUFA8, NECAP1, NOSIP, NR4A3, PFKFB3, POLD2, PPIF, PRAM1, PYGL, RLF, RPL19, RPL35, RPL8, RRAGD, SERPINA1, SLC7A7, SMARCAD1, SMCHD1, SOD1, STAT4, THYN1, TKT, TLE3, TLR4

Column: Table1.xlsx-S7-MR_results-exposure
Genes (35): AHSA1, ALDH2, APEX1, ARMC1, CCT3, CDA, CORO1C, CTSD, EMG1, FTH1, GLO1, GRN, HK3, ICAM1, IER3, IRS2, JUNB, MNDA, NECAP1, NOSIP, PFKFB3, POLD2, PPIF, PRAM1, PYGL, RLF, RPL8, RRAGD, SERPINA1, SLC7A7, SMCHD1, STAT4, TKT, TLE3, TLR4
